Paper: PMC3732391
Gene lists read by software from the paper's tables and supplementary files (Rummagene). Names were converted to human gene symbols, whatever the organism studied; row order is not kept.

Column: mmc8.xlsx-Sheet1-Unnamed_5
Caption: Human Genome Research Institute (www.genome.gov/gwastudies) on or before 26 October 2012 for relevant phenotypes (**Table S8**)  Table S8. List of Human GWAS Studies for Cardiovascular and Metabolic Phenotypes, Related to Figure 2
Genes (743): BCHE KCND3 FANCL LAMA1 FMO1 CDH4 GCK GPAM ADRB1 MSL2 LARP6 IVD PLEKHA7 OSBPL10 NFIA PGM1 CYP26A1 NAT8 ZBTB17 SH2B1 ERGIC3 PIK3CG HK1 AGXT2 ARHGAP24 SLCO1B1 ATXN2 TNIK SYK CSK GPC5 PTPRG TMEFF2 PTPN2 SPATA31H1 HDAC9 MSX1 MCTP2 PRNP SLC1A4 ADM LCT FDFT1 KCTD1 RASGRF1 TNXB ZFAND3 PLA2G6 STARD3 TFDP2 SLC16A9 TP53INP1 PHACTR1 LRP1 NOS1AP HJV VEGFA ZNF385B ADGRB3 HUNK PCNX2 LAMC2 CUX2 CCDC121 PLEKHG7 CARMIL1 FES YIPF1 TRIM38 FRMD4A LPA SPTA1 ZFAND6 OASL CHD1 BEST1 KIF11 ARHGAP10 TOP1 PRODH CDH12 FOXN3 CRY2 IGF1 LPL SGSM2 FEN1 SFMBT2 GUCY1A1 BAZ2B HNF1A ACADM TSHZ3 BDNF TMEM258 COL13A1 SV2B FADS2 MSRA RBPMS STK32B IRAG1 DPYD PRKAG2 HSD17B6 LINGO2 LIPA PLEC FCRL5 CAPN3 UNCX GJA1 IRX4 CDK17 PDE3A LEF1 SLIT2 MECOM TCF21 KCNB2 SCN5A DACH1 ARHGEF3 RUNX1 PRKD1 PAX8 TAT ABHD3 WDR37 ZNF652 PLTP CDKAL1 ABCB11 FGF12 PLEKHO2 AHR NUMB FGF5 FOXA2 CPS1 NPC1 GLTP SBNO1 RPL21 VPS26A YWHAQ ST6GAL1 CAMK1G OCM2 MOB3B CETP NRXN3 CDKN1A MAF SHH IYD DOCK7 EBF1 KCNJ2 GCOM1 TMCC2 ETFDH INS ANKS1A KLF9 TPM4 KCNE4 TEX36 CRACR2A TBC1D4 GRHL3 MTNR1B PDXDC1 TRIB2 ADCY9 ERCC4 BACE1 WDR12 HTR2A CBX1 PHF11 DKK1 HS6ST3 SORT1 PNPLA3 DCN BCAS3 PITPNM2 MC4R UTP20 LEPR ACHE PSRC1 NDRG4 KLHL29 DCD MRAS MYLIP MYO16 PMAIP1 ZFAT DTNB BAK1 NEGR1 MAEA RAD23B COBLL1 CABCOCO1 SOX6 SLC22A12 FAIM2 JMJD1C CYP3A4 PCDH20 MPPED2 SLC14A2 SOX11 SLC22A2 RTN4 SPACA1 LMX1B RSPH6A BMP2 OAS3 CTSH ARL15 IGF2BP2 SYCP2L FN1 CH25H HSP90B1 E2F6 SRR MRPL33 ORMDL3 RGS14 MYO6 SLC6A20 LHFPL3 B3GALT4 ALB TMEM18 PKD2L1 TIAM1 CMIP BACH2 ALPK1 MTHFD1L ZNF644 UBASH3A TYK2 SMARCA4 PEPD ETV5 NXPE2 TNFRSF11B CYP17A1 AGPAT1 HFE TBX3 SPRY2 ABCA1 LIPC SYN2 HLA-C LACTB MADD NEIL3 ATP2B1 APOA5 SLC39A8 EEPD1 AP3B1 CACNA1D HECTD4 ADAMTS8 PRICKLE1 GNAS ILRUN GIPR SOX4 PTBP2 UBE3A CRTAC1 WDR72 TAOK1 STOML3 SLC10A2 MYRF LDLR NCAM1 RANBP3L WWOX PAX5 ANGPTL3 SGCZ HLA-DQA2 ENPEP IL27 PITPNB ARAP1 SIN3A KDM2B PEX2 ATP2B2 TNNI3K MACO1 PLCE1 CSMD1 IMPA2 HTR1A CPVL PLPP3 AKT3 RREB1 IL7R PTER CTF1 SLC2A2 MTCH2 FOSL2 HPS5 AP3S2 FBN2 TBX5 FADS3 RAB3GAP1 PDGFD LIMK2 CYP7A1 LRIG3 DNAH11 TTN PEX5L SLC16A10 TUBA3C JCAD RARB MRPS6 CRP TMPRSS6 IFIH1 APOB SCN10A MYL2 FHL5 STIM2 ZP4 KLF12 ZNF608 ALPL ZPLD1 KCNK16 ASAH1 TTC39B FIGN FN3K PZP ADRA2A ENG MYH9 ATG4C LPAR3 SIRPA KLHL36 TAFA2 FTH1 BRAP DEGS2 NT5E SNX16 BAG3 NPR3 PHGDH GLIS3 MSMO1 ACADL ADGRD1 GRB10 PLEK RSPO3 G6PC2 RAI14 IRS1 SLC7A9 ESRRG CELSR2 HOGA1 FTO ATP1B1 TOMM40 AUH CHRNB4 C1QTNF6 PLEKHH1 GPC6 APOC1 WFS1 HNF4A CADM2 IL10 PEAR1 SLC4A7 SLC35F1 TJP2 ALDH2 F12 ZNF600 LIPG RASGRP1 GP2 ANK1 SPTY2D1 BTG1 SLC10A6 CASZ1 ACYP2 KCTD15 GIT2 NAT2 CNTN4 KCNMA1 EHD3 SLC25A1 ZPR1 IL2RB SEC16B ZNF169 TRPS1 PLS1 PPP1R3B CHRM3 ANKS1B RFTN1 CDH13 ABCA8 ZNF648 NR1H3 DGKB TMEM244 XRCC4 PTPN22 PCSK1 CXCL12 MRC1 COL4A2 CAMK2B TRIB1 SULF1 MTARC1 ARG1 HOXB5 TCERG1L JAG1 PRC1 NRG3 CR1L ARHGAP22 GRIK2 SHROOM3 RGS6 DPPA4 PTPRD WDR1 VSTM2B IL2 ERBB3 CAMK4 BLTP3A RAB3IL1 MAFB HNF4G ABCG2 ADAD1 INHBB KCNH7 FRMD5 EVX1 GLS2 PDGFC DAGLA MEPE PAX6 ZFPM2 VPS13C PRF1 ZNF512 SLC7A6 PPM1H ADAMTS7 OSBPL7 IL2RA SCARB1 PPP4R3B MAP2K5 PDX1 GLT1D1 BET1L STC1 ZC3HC1 HMGA2 COL17A1 LRRC7 INCENP ARHGAP20 PKHD1 FADS1 C2CD4B ADCY5 APOE SLC30A8 CEP85L GP6 PARVB MTAP FUT2 GOSR2 ALG14 GRIK1 SLC46A3 HERPUD1 IGSF5 GRID1 ROPN1L NCAN ITGA9 ANGPTL4 LMO1 IL1RAP SLC9A9 MRPS22 CPT1A DCLK1 DYRK1A CD226 KDM4A CDKN2B ZNF804B FCRL3 SLC30A1 ABCG8 SLC2A1 ATF1 CENPW CCK PRKN HHIPL1 SLC12A9 THADA GRIA1 FRK KLKB1 SYT9 ADAMTS9 MEX3B ST3GAL4 ALDH1A2 HLA-DRB1 MLXIPL TCF7L2 NINJ2 ACAD10 SASH1 CFAP251 MAP4 AFF1 ZMAT4 LCAT GAS1 PPARG RPS12 HS3ST1 CHIC2 MUC15 MYSM1 LYPLAL1 TRIAP1 LAMA2 ABO CA8 TPM1 ZFHX3 RAF1 LPIN2 SHTN1 UMOD ALG1 PLXDC2 PNLIPRP2 SPDL1 PCDH9 ACE SCD SETD9 PRKCQ PSMD6 KCNU1 ZWINT FNDC1 TMTC1 ADH7 SLC2A9 DPYSL5 PCDH7 PLN CD69 PARP4 OR4S1 CDH8 GPATCH2L TRIM27 SNX7 MACROD2 BAD FSTL4 UFSP1 NAA25 MMP16 DLG2 MYO1D PCBP3 ABCG5 GCKR PTCHD3 RNF207 ILKAP AGPAT3 PDE4B MIA3 CLSTN2 PANK1 SLC22A4 SEZ6L RPS11 CACNA2D1 IL1RAPL1 ESR1 ATP10A LRP1B ELOVL2 DDX1 BUD13 PCSK9 PGS1 ULK4 ZNF248 HMGCR GDAP1 MLN CR2 EDC4 CLXN SLC8A1 FOXG1 OVCH2 PRDM5 GALNT2 SLC2A4 PTTG1 UBE2L3 PLXNA2 RBFOX1 NPC1L1 RNF130 PCSK7 SQOR SDHAF4 CD36 NCAM2 DNM3 PPP1R11 SAMM50 PLA2G7 GPR39 JAZF1 AP1G2 DUSP9 SMAD3 KCNE1 ABCB9 ACADS PKMYT1 IKZF4 ELMO1 PPM1K OPRM1 ITPR3 CHL1 TYW1B RPUSD4 OPLAH HHEX LMO7 SH2B3 KLF14 SH3GL2 CAV1 NFYC GRB14 DOCK6 FARP1 AR NEURL1 ANKRD30A LITAF PAQR9 HMG20A KCNQ1 TFAP2B FGF1 CD34 SLC17A4 STK33 DNM2 CITED2 TRAM1L1 PROX1 CLEC16A RAP1GAP2 ST8SIA1 MAT2B RNLS CACNB2 GNA15 BCL11A CTLA4 SLC25A46 MYH6 UBE2E3 ZBED3 KCNH2 AKAP6 OLFM4 MOV10 SLC22A1 COBL GNPDA2 STK39 KCNJ11 CAPSL UBASH3B BRINP3 USP3

Column: mmc8.xlsx-Sheet1-Unnamed_6
Genes (580): PPID LPL TMPRSS6 UTP20 CD36 TIMD4 CUBN CAPSL ZNF804B TMEM44 SLIT2 RFTN1 SIRPG TFPI RREB1 NPC1L1 HNF4A ASZ1 FADS1 FSTL4 BAZ1B TYW1B MYRF NTAN1 IL2RA NLRC5 RSPO3 SPTA1 XKR6 PHGDH FARP1 NT5C2 ASIC2 MYO1D HECTD4 ABHD3 SV2B CMIP WDR72 ITPR3 ANGPTL4 RUNX1 DAB2 CDH12 TPM4 RASGRP1 ALMS1 ANKS1A GRID1 TRIM4 SBNO1 CCK PDE3A KCND3 ROPN1L EHD3 NCAM1 PDE4B ZPR1 SHROOM3 SFRP2 GP6 GOSR2 DTNB PSRC1 DPEP3 IL1RAPL1 IL6R DPEP2 YIPF1 HK1 PGM1 FEN1 HPS5 ZNF101 BMPR1B NECTIN2 SLC16A9 LPP IGSF5 SPTY2D1 MTHFR TMCC2 ADCY5 BLTP1 IL1RAP FGF1 SLC6A20 ARHGAP42 CAMK4 PTPRG COL13A1 SYCP2L AKR1C3 ABO PLXDC2 GRIA1 GCOM1 RAP1GAP2 HIGD1C GNA15 SLC6A13 LACTB MTHFD1L PHF23 ZC3H4 SMG6 CD69 SLC2A9 NUMB PGS1 GRB10 PINX1 CSK BAD SLC10A6 EDC4 GCK PHF11 G6PC2 PARVB RARB SEZ6L FADS2 LPAR3 MLN RPS11 BCAS3 EEPD1 KCTD10 EFCAB13 RSPH6A DPYD AGPAT3 CYP4A11 ZNF664 STK39 CAV1 LAMC2 SASH1 HNF1A CLEC2D PRELID3B CRACR2A TFDP2 CLEC16A LMO7 GSDMB EFR3B UBE2Z ESR1 HLA-DQA1 DOCK6 BAZ2B LPA ILKAP ARHGAP22 AKT3 MRC1 GPC5 AKAP6 CRY2 WWOX NAA25 MYSM1 PTTG1 LIPA EHBP1L1 ERBB3 GBA1 IFIH1 PTPRD LHFPL3 ACHE LINGO2 SLC1A4 CPS1 OASL NRXN2 KLHL36 RBFOX1 SMAD3 HFE ZNF512 TMEM229B ITGA9 SIN3A HDAC9 SLC17A4 PRDM5 CNOT1 PKD2L1 ATXN2 NFE2L1 FN1 HMGCR STK32B FGF12 RBPMS MRAS FDFT1 MMAB PSKH1 LIG3 STIM2 PIP5K1B NR1H3 ADCY9 MIA3 CLSTN2 MAP4 INSR SCARB1 PCSK1 KCNE1 F2 CARMIL1 FCRL3 SAMM50 DAGLA ABCB11 TTN PCDH9 OSBPL10 CPVL HOGA1 GUCY1A1 IVD MTIF3 ABCA8 CR2 AFG2B KDM4A DSCAML1 HLA-DRA KCNB2 SYN2 ACAD10 TCF7L2 SRR CTLA4 RAF1 SLC35F1 NYNRIN PEPD FN3KRP DLG2 KCNQ1 MTARC1 ADAMTS7 TP53INP1 KCNH2 HOXB5 GFOD2 ATP1B1 SLC2A2 MECOM BAG3 RAB11B SLC39A8 MADD CHRNB4 AP1G2 MTCH2 DNM3 PKD2 TMEM258 XYLB BET1L RNF130 PTCHD3 RGS14 JAZF1 ALDH2 IMPA2 TBL2 GALNT2 BCAP29 IGF1 CNTN4 MSMO1 HNF1B PEAR1 UBE2Q2 CHP2 TSBP1 POC5 CREB5 PDGFC PTPN2 TFAP2B AGXT2 PTPN22 REV3L MACO1 ANK1 PLA2G6 ZFHX3 BDNF CASZ1 KCNMA1 SLC22A1 NPC1 RNF145 KCTD1 ZC3HC1 GPATCH2L ABCB1 ZFAND3 PLTP LRRC7 TNP2 LAMA1 ZNF600 CFAP251 MAML2 PITPNM2 TTC28 CDH4 SLC14A2 STARD3 PCIF1 DACH1 IL2 ABCA1 PRKD2 THADA SH2B1 ELOVL2 CYP17A1 HMG20A PYROXD2 CHRDL1 FTO GRIK1 HERPUD1 ZBTB17 MYO16 OR8I2 TNIK BAG6 PLS1 SLC12A9 HPSE2 NCAM2 PANK1 LIPC SCN5A ATP2B1 ACADL PLEC TCF21 PECAM1 GPC6 ZNF385B PNLIPRP2 SEC16B IRAG1 BRINP3 NOS1AP CEP85L ATP2B2 UNC119B PDGFD COBLL1 CTSH BEST1 MTNR1B ZMAT4 CAPZA1 DOCK7 WFS1 UBE2L3 GPAA1 SCN10A NFE2 ACP7 GCKR SLC7A6 PNPLA3 ST3GAL4 SIK3 CSMD1 ZNF652 TMEM232 ELMO1 UMOD SGCZ ARL5B VPS13C QPCTL GIPR ABCG8 GPAM PPARG FRK BACH2 TIAM1 TTC39B DNM2 SLC34A1 TPM1 CPT1A CDKAL1 FES GLIS3 CACNA2D1 FUT2 SMARCA4 UBASH3A NOTCH2 CD226 EML6 CACNA1D PHACTR1 DCLK1 SLCO1B1 ARAP1 CR1L OCM2 JMJD1C VPS26A TJP2 ANO3 SKAP2 MEPE WDR37 CAPN3 SYK MACROD2 TANC1 TOP1 ULK4 ANKS1B CETP DEGS2 AR H1-6 PRC1 PCNX2 PLCE1 PRKAG2 PRKCQ TCERG1L SUGP1 SPATA31H1 NEURL1 IL7R LCT LIMK2 INPP5D ACADS PCSK9 CAMK2B ADGRD1 NUTF2 TOMM40 GLS2 MAEA ANKRD30A CABCOCO1 SOX6 LITAF STK33 WDR12 ADCY3 PLPP3 SULF1 APOA5 PAX5 SDHAF4 ARHGAP10 CNNM2 DNAH11 PLEKHA7 IL25 PRKN DNAH2 KCNJ11 HS6ST3 PEX5L BAK1 GALNT13 NRXN3 APOB MYH6 TNNI3K TNXB FMN2 SLC46A3 ARHGAP24 ACE HHIPL1 PARP4 SLC7A9 SLC22A4 PAX8 OSCP1 SYT9 ARL15 NUDT3 PDILT FBN2 GIT2 TYK2 ADAD1 TRPS1 CDH13 SEL1L3 CUX2 AP3S2 SLC30A8 CELSR2 KIAA0825 FRMD4A PDXDC1 SNX7 TBX5 RAB3GAP1 ALPK1 SLC22A2 BTD HPR FNDC1 IRX4 UNCX ADAMTS3 AFF1 LDAH MLXIPL BCHE LDLR RBMS1 EVI5 RASGRF1 CACNB2 MRPL33 GAB3 NAT8 MAP2K5 TMEFF2 MYLIP MYO1H COL17A1 CADM2 SLC9A9 SH2B3 ATF1 PPP4R3B MOV10 DPYSL5 CRTAC1 ST8SIA1 APOE ESRRG APOC1 RNF207 CHL1 ST6GAL1 BUD13 PALM2AKAP2 PLEKHO2 MSRA JCAD LPIN2 ARHGEF3 IGF2BP2 ACYP2 RGS6 PABPC4 GNAS FRMD5 KDM2B KLKB1 OPRM1 FOXN3 OAS3 KLHL29 PLA2G7 SGSM2
